Paper: PMC4177819
Gene lists read by software from the paper's tables and supplementary files (Rummagene). Names were converted to human gene symbols, whatever the organism studied; row order is not kept.

Column: ECAM2014-895272.nxml--Genes
Genes (7): FABP4, FAS, FDPS, GAPDH, PPARA, SCD, SLC2A4
